Source: Rummagene, which extracts columns of genes from supplementary tables. Genes are given as human symbols even where the study used another organism, and not in the table's order.

Genes (2239): KRTAP10-1 CTSD CAST HPX CD74 CPD HBQ1 NUCKS1 CAP1 ANXA7 PLEC CILP RPS25 PRTN3 ECRG4 LTF LRRC47 LGALS1 DHCR7 ACHE ANGPTL1 A1BG CCN3 PTPRM AKR1C1 C8A THBS3 SCRN2 CDON EGF SLC24A2 LRRC15 KRT6B PTGR1 SERPINB2 GJA8 CKM FABP5 FUT8 TIMP2 TGM3 PPP1R7 CCT3 BNC2 SERPING1 YWHAZ PCP4 ADGRV1 GAA STMN3 STC2 GOT2 ST8SIA3 LRFN2 ARPC5L SPTBN1 ALDH2 EGFL7 ANOS1 CCS H1-5 XRCC6 CPVL KPRP HSD17B4 CSRP2 NOTCH3 MESD MYO6 MYRF HNRNPR B3GNT2 LSAMP SERPINB9 ACADVL CNMD LTBP4 NHERF1 POLL BID DBI RNASE6 ART3 SHBG CYP21A2 HDHD2 ENPP5 MLEC LRP1B PDGFRL SRPX SERPINA10 GANAB NDUFB9 SLC38A10 H2BC12 C1QTNF4 TPM4 EFNA1 CASP14 EYS GCLC RPL10 SELENOP HPD OMG HINT1 GOLM2 MACROH2A1 TXNDC17 PRSS3 IGLON5 NDUFV2 CRYGD GBA1 S100A9 COPS4 EMC10 CAPNS2 ORM2 CA11 PDCD6IP PCDH7 ROBO2 CLN5 SNRPD1 USP7 MFAP4 GP9 CHMP2A POFUT1 PCDHGB7 EXT1 DCN HNRNPH1 LYNX1 S100A4 KRT2 RNPEP SNRPB EGFLAM DIPK2A LRP8 IGLL5 KRT6A ALOXE3 RPS20 SERPINA5 ADH1B PXDN IGF1R JAM2 MAPRE1 MSLN CDH5 AP2B1 GLCE REG1A MOXD1 TSKU SGCE SCN4B MAP1LC3B2 YARS1 ERAP1 NPTN HDGF RNASE1 MINPP1 HLA-DPA1 SCRG1 XPO1 LGALS3 BMP1 CNTN1 CFHR1 GGH PRDX5 NFASC RNASET2 BMP2 FREM2 THSD7A GUSB PPIC KLK7 NACA DDOST TP53I3 ATP1B1 CRYBA1 LAMC1 CPQ DLG1 LOC102724023 PRSS56 CTSA SEMA3A MUC5AC DCXR STIM2 ABHD14B MMRN2 NRAS RPS4X CLTC ASAH1 ATP12A PTPRN CLTB SFRP5 IL17D FSTL3 MPP1 LANCL1 DIPK1C RPS6 CKB PKLR APOC1 C8G PPL NDRG2 LTBP2 SFRP2 NAXE WFIKKN2 CDH8 PSME1 RBP4 AXDND1 UBE2V1 GAPDH COL3A1 LDHB TST KLK5 ITM2C SDF4 ST3GAL6 UCHL1 FGFR1 TPM2 FBN2 UCHL3 HSPA4L HYOU1 RPL7 USP15 DYNLL1 SCPEP1 CD163 SERPINA12 PCBD1 SULT2B1 F9 PMVK NEU1 SEMA3D COL18A1 RPLP2 IGFALS SFPQ PRR4 DLST PI3 DMBT1 CDH20 CNDP2 IDH2 VSTM2A BTD CACNA2D2 CLU COL11A1 ITPA VEGFA SLC25A11 SCG3 MEGF9 ITFG1 MUC5B C2 GALNT2 KRT84 RPS9 TRIL GSS CD93 PLA2G4D PRDX1 FZD1 LAMA3 ADAMTS7 ADA2 FGF9 MMP17 PRB4 LRP1 ERP44 GAS6 COPS5 DAD1 AGA DSG1 DNPEP NRXN1 AKR7A2 IL1RAP KRT78 CRYBB1 PLIN3 NME3 LOXL3 MANBA NRCAM BCAM CST2 PKDCC MET S100P AMY2B HPRT1 CCN2 OC90 COL9A1 CA2 GAL3ST3 NDST1 HSPB1 ARG1 GPNMB NPVF CHMP4A ACTR2 CCT6A MYH11 ZNF292 PSMB2 CDH4 SPINK1 OGDH ENPP1 PNP ATP2A1 SERBP1 OTUB1 TIMP3 SEMA4C CAPN1 PDLIM1 CRYBA2 C1GALT1C1 CPA6 NDUFA8 CRIM1 BMP7 ADD1 BMP3 ETFB KRT82 HNRNPA1 COL12A1 ST6GALNAC2 ASS1 CRHR1 ZNF185 RANBP1 SEL1L CTSH LRTM1 CYB5A RACK1 OLFM2 SMOC1 SORD PPIA RPL3 ATP6AP1 ADM CBLN4 GALT PSMA5 PCDH19 SEMA4B SPRR4 GUCY2D SYT1 AHCYL1 MAT2A RTN4 THSD4 EPHA4 EEF2 GRP PIGR COPS6 VCAN RPL35 NUBP1 FSTL4 C1QTNF5 CCT7 ILF3 LCTL ANXA4 C1QL2 H6PD LCN1 GGCT TNFSF12 NDUFV1 EEF1B2 CFP PPP1CC ACP5 SCG2 AXL UBB PEPD PLBD1 ACAN HLA-C NCCRP1 B3GAT1 CACYBP NDRG1 FTH1 B4GALNT1 CHI3L1 DNPH1 EFEMP2 WFDC2 AP2M1 DAG1 CPB1 GFRA2 ATP6V1D PCOLCE ECM2 SEMA3B LOX ADAMTS2 NEO1 SERPINB13 COL1A2 LINGO1 VIM COL6A1 APOA4 HSPA5 ARHGDIB WIF1 PTX3 CFD RARRES2 SLC2A3 THBS4 PSMC5 TMEM130 SERPINA7 TYMP TFF3 KCTD12 APEH TREX2 NXPH1 EFEMP1 POFUT2 MMP16 VSIG8 FAT4 PABPC1 LHPP SERPINE3 IL36G CRYBA4 ARSB PSMA7 NAP1L1 ADAMTSL4 HEBP1 METRN CNPY3 CD200 AMBP F11R SET GALNT7 KRT15 GRN TPI1 IGF2 FABP3 LECT2 PGRMC1 KRT24 C5 COL14A1 GAL3ST4 GLB1 HMCN1 SPON2 SERPINA9 PFKL MAN1B1 PROB1 SLITRK3 ADARB1 WDR1 KRT31 ADAMTS3 PVR DDX3X ATF6B CRP APP SPTB RBP1 KLK11 BCAN MMP28 NELL1 SLITRK2 SERPINB12 FLOT1 ENSA USP5 KRTAP2-3 PSME2 RPL11 SPRR3 NXPE3 ACE COL2A1 LAP3 KAZALD1 DDR1 CCDC80 RPL35A CHADL WNT7A CCL14 KRT16 PTPRJ KLK6 PI16 FN1 AKR1B10 LMAN1 BCAT1 RPS21 SOD1 INHBA CDH11 CFHR5 SMS PSMD14 PCDHB16 MMP14 SEMA3C LRRC4B CA10 KRT35 CHST12 FAM3B SPRN PVALB FAM3C NUMA1 PDGFD KITLG RECK ZG16 ADAMTSL5 PTPA GSTP1 PIR SLC2A1 CRYGS SPTAN1 GDA FGFBP2 NAMPT COL6A2 EFCAB14 MELTF CILP2 STIP1 CFB AHCY PXDNL PCDH18 ARSG EIF3B DDAH2 HBA2 FLG2 GALM MMP2 DNER FXYD6 SPRR2D VAPB DSP CPAMD8 NID1 HGF LUM WFDC12 LAMA4 JAM3 AKR1B1 SEZ6 LNPEP TNR SDR9C7 VPS26A COCH PAPPA F11 PAFAH1B3 FBLN7 EPHX2 PCMT1 PSMD11 CFH GLOD4 CHAD LAMB2 OTUB2 RPS3 PFN1 APOD F10 KLK13 PSMA4 EIF4A1 PSAPL1 RPL29 COL23A1 SORL1 ALDH9A1 TXNDC5 MDH2 ARF3 SAG ENO1 MERTK MASP2 LY6G6C TMEM132C IMPG1 SUCO FLNA RPS19 LGALS3BP SCG5 TENM4 RNF123 GPX1 LMNA TFPI2 ABCA2 DNASE1L1 C4A NUCB1 RPL4 KRT8 NLGN2 USP14 HP1BP3 GNPDA1 ITGB1 PSMB5 ADSL TXNRD1 LCP1 SKP1 IL18 PENK MYOZ1 JCHAIN PCDH8 VIT MBTPS1 GYPA ANGPTL7 MEGF10 ST6GAL1 ANXA1 ACAA2 MAMDC2 AK1 MAN2A2 GLO1 NXPH2 RGMB TNFRSF12A SPCS3 FKBP3 S100A10 TREM2 KRTAP13-4 TIMP1 NPTX2 FCGRT DNASE2 COL5A1 WARS1 SORCS1 CPZ GNGT1 SELENBP1 DPYSL2 B4GALT5 ASAH2 GTF3C3 HADHB SDCBP2 THBS1 EPHB2 IDH3A XXYLT1 PSMB6 ITIH2 TYRP1 ECM1 C1S NPC2 PEBP4 PTPRF KRT1 S100A16 EHD1 SLIT2 CA4 SCGB2A1 ENO2 GLA KLK10 GKN1 ARF4 ACLY CEMIP CYTL1 CLIC3 AGL CADM3 FURIN GP2 ATP1B2 NUP214 DCC PYGL GOLM1 HEG1 CD99L2 SNED1 PCDHGA11 ATP5PO YWHAE FSCN1 BLVRB PTN KRT23 H4C16 CFHR3 SERPINB7 DSC1 PRDX6 NTRK2 RPS2 FOLR2 CTNNA1 ARFIP1 MST1 RAB14 SPINK4 CANT1 SCUBE2 CYB5R2 CPM SCUBE1 ARSK FUCA1 IGFBP7 CRYZ SRM GPD1L ATP1A3 LXN TMOD1 NDNF COL7A1 GLG1 MANEAL ISOC1 RPL12 KNG1 YOD1 HSP90AA1 VCP SERPINB5 CFHR2 PPT2 LGALS7B HMGB1 DBH GALNT15 LDHA SLIT1 CUTA LAMTOR1 CCT4 MEGF6 PLA2G1B CLIC1 SULF2 TNFRSF21 PLXNA2 RPSA SERPINF1 P3H1 SRCAP PRPS1 LPL RAC1 PSAT1 COL15A1 TMED3 QSOX2 LEFTY2 BLVRA DCD NSFL1C PURA SELENOF LRRC57 KRT19 VWA1 GPC5 ST6GAL2 CXCL14 RCN2 PPP3CB FSTL5 TPSB2 PDIA4 SAA4 CTSO TKT TAC3 CNTNAP2 AMPD3 SIL1 UGP2 RNF11 B4GALNT4 RELN CANX BTN2A1 DCHS1 FLRT3 DKK3 LRTM2 RPL26 ALDOA ITIH3 HSPA2 PRSS27 CA14 GDF10 RPS15A PLS3 KRT83 LGI2 PSAP S100B CARHSP1 MYDGF PHB1 VGF FGFR4 SNRPD3 HBE1 FH MYL12B COX4I1 SOD3 PSMA6 TMEM59L HSPG2 YWHAB GP1BA KRT33B SERPINB8 PSMF1 ANTXR1 GSN SLC25A5 PLBD2 ATP5F1D TFRC SUOX SUMF1 TSHZ1 KERA ENPP2 XPNPEP1 CTSK IDUA KIAA1958 H3C12 BFSP1 SLC39A10 ACTN3 BCL2L13 ANGPTL2 BST1 HMBS DSC3 SEMA5A UGGT1 TUFM APLP2 GDF15 PABPC1L2B FLG TUBA1B MRC1 LSP1 B4GALT4 BGLAP AHNAK CHST15 ASPRV1 RPS23 PDGFC TPT1 PAPLN NUCB2 COX16 ULBP2 ATRNL1 AHNAK2 GALNT16 DLK2 ARHGDIA CLIP1 GLUD1 VPS35 SRGN TXN LAMB1 PPBP SPRR2A CNPY2 EPHA10 SPARCL1 FAM20C SFRP1 HSPA8 PRSS35 IDE S100A14 PFKP NYX CCT5 DNAJB9 MAP2K2 PPP2R1A CHST7 SNCA F12 COMT SERPINA1 PRG2 NRP1 VTN ACP7 ACYP2 H1-4 OSMR CDHR1 APOH HBG1 PSMD9 CREG1 AMY1B ANKRD22 AGR2 RAB18 RPL27A LTBP1 S100A7 H1-0 HNRNPA3 NENF PHB2 CPN1 H2AC8 LSR ADAMTS5 PAPPA2 EGFR VDAC1 APOC2 PARK7 CSRP1 KPNB1 ADAMTS17 SPRR2G ADAMTSL2 FAHD1 RTN4RL2 TMED7 CHST14 MLANA MTHFD1 RAP2B HNRNPA2B1 CRELD2 NRN1 BPIFA1 IGFBP4 FETUB IPO7 PRCP NAP1L4 ADAMTS15 TNFSF13 IGF2R MGAT1 NRXN3 UXS1 CSTA KIT CTSZ MIF SEMA7A CAB39L YIPF3 CHST11 PAICS C1R DMTN SORCS3 LAMC3 KRT10 IMPA1 PEA15 PGAM1 YWHAQ ASPH IGFBP6 NOTCH2 PCDHAC2 PLA2G15 FARSB RO60 CRYBB2 FAM194C ILDR2 SERPINB6 CALB1 CD63 SGSH PTGDS ADGRA2 UFC1 NQO2 FAH COL11A2 ESM1 PCSK1 C5orf15 EIF4A2 NETO1 PCDHGC4 PSMC4 VCL LAMA2 SUMO3 MAT2B ORM1 APOA2 PNPLA8 RPL15 PCSK1N SLPI RPL23 EEF1G TENM1 SMPD1 MATN2 CDH2 DCBLD2 CDA NAGK GPLD1 TPM3 SPINK5 TUBA4A CPNE1 LRIG2 CRISPLD1 CD14 SOSTDC1 RNASE3 HRNR GALNT12 DDX39A EPB41 LOXL1 CRYGA LAMC2 SPOCK2 CHID1 SSC5D NEU2 FZD7 TMEM109 ENOPH1 SERPINA3 ANK1 KRT80 PDIA6 CRABP2 NIF3L1 OLA1 VAT1 QPCTL PGD PHGDH HBZ PRSS8 CBR1 RGN JUP MYL1 RAB1B HSPA1A RPL22 SACK1H TYR CNTN6 NCAM1 CPNE3 RBKS SERPINC1 NDFIP1 PLXNB3 B3GALT1 SERPINE1 CRABP1 STX7 TMSB4X PPM1L PCDHGC3 KDR KREMEN1 DPP7 SEZ6L2 CRISP3 ITGA2B ATP5F1A SPTBN2 UQCR10 AZU1 MRC2 ANXA5 SHISA5 ATP5F1B AFM TNXB OLFM1 ANXA6 CD47 HBG2 MAP4 TXNDC16 FBLN2 SRI ATP6V1C2 CPXM1 PRNP KPLCE GCLM CRYGB PXYLP1 NSF TM2D3 DCT MIA CD5L GM2A METRNL GPR37 CHIT1 SPRR1B PITHD1 CRTAC1 HP GAS1 BPGM IDH1 CHL1 CS CYRIB LYPLA2 PRKAR2A HNRNPK RDX SLC24A4 PKP1 OXSR1 SLIT3 RPL17 TOR1B PTPRZ1 OPTC CCL18 MATN3 PDLIM5 BMP4 LIPA CES1 CTPS1 S100A6 PLXDC1 KRT3 KRT5 HK1 ATP6AP2 EFNA5 OAF VWC2L CHGA IMPG2 CTTN FUS FAP COLGALT1 CLEC11A APOA1 MANEA GRHPR GASK1A LTBP3 XYLT2 UBE2D3 KRT73 SPTA1 CDH6 ESD GSDMA GALNT13 NPC1 COTL1 PSMA3 PLOD3 PAFAH1B1 TMED4 NLGN1 POSTN EXTL2 FGA CDH1 PGLS KRT13 PIP METAP1 FBN1 ANXA2 PGA4 DNAJC3 NAGPA B4GALT1 PCDHGA10 TALDO1 LFNG NSD2 NTNG1 RPL36 RPL38 NPM1 NIT2 ISYNA1 CMPK1 NPTX1 FAM20A CETP CHST10 RPL7A MDGA2 COLEC12 PNPLA7 ACP1 RPL13 KLKB1 ARSA RNASE7 PCDH17 APOBEC3A DDAH1 LDLR NID2 PREP LOC102724971 GPHA2 L1CAM RPS18 ENDOU MYH14 VIP DSTN IGSF8 CSPG4 IGFBP5 DNAJC10 KRT17 PODN UQCC4 HHIPL1 CD101 GALC EVPL CHRD MAN1A1 CACNA2D1 SH3BGRL C1QL1 AEBP1 PGM3 TRIM45 CP HBD ITIH4 TRIM16 FHL1 ISLR RPS14 HLA-B NIBAN2 DIPK2B B4GALT3 CNTNAP4 SEMA3F MT-CO2 NPEPPS SSB MYH9 PDGFRB TNFRSF11B HRG GFUS C1QC WNT2B COMP PCDH9 HNRNPC KIAA0319L RAP1B TBCA RAB11A CAB39 ENDOD1 EFNB2 STX12 CORO1C IST1 ZNF534 ALDOC PIN1 ADGRL3 VEGFC TGFB2 NAGA VSTM2B NARS1 BAMBI TECTB CRB1 PMEL COL16A1 ST13 CNTNAP3 RBP3 B3GAT3 GET3 FMOD COL9A2 SEMA6B HSP90AB1 MANSC1 CARD18 GYG1 PLA2G4E CLSTN2 ICAM1 CRHBP ST3GAL4 RPL13A STC1 FRRS1 CDC42 S100A2 NDUFA5 HAL PPP2CB CLUL1 CD59 LUZP1 CADM1 MPO TPD52L2 SEMA6A MAPDA RPLP0 EMILIN3 CD55 TGM5 DARS1 CSF2RA CALML3 ERBB4 NECTIN1 RPS13 TNNC2 CARTPT IQGAP1 CORO1A APOC3 CXCL10 TMED10 TAFA4 CTSL LIPC RPS11 ARPC1B S100A13 NOMO3 S100A11 OLFML1 COX5B CAPZA2 PLXDC2 MDK C6 C9 AMIGO2 APOM PTPRU MGAT5 VDAC2 MYH10 LRIG1 APOL1 FRZB PLOD2 LCAT GNB1 KRT34 G6PD ALB RAB5B PPT1 TSG101 C1orf56 WFDC1 RAB35 PRELP BKGD EPB41L4A RPN1 LCN2 GLT8D1 CDH12 FKBP9 HNRNPU PSMB3 APRT EFHD2 QPCT NBL1 TNFRSF1A SH3BGRL3 PPIB ST8SIA5 C3 MYH8 ELN POF1B CSPG5 CHST1 SCP2 SUMF2 SPINT1 TMEM132A UBAC1 CHPF RPS10 NECTIN4 GPC4 PGAM2 AK4 MYL6 PSMA1 DDT ALCAM RFNG SDK1 NCR3LG1 LACRT PRKCSH RTN4R TLL1 ADGRL2 COL5A2 S100A7A RAB7A F5 CAPZA1 ADAM10 ACAT2 OLFML3 RBM26 GSTM1 ITLN1 GSTM2 PRKAB1 NXPH4 VSIG4 C4BPB FEN1 ALDH3A1 UNC5C TPBGL EPB41L1 BASP1 XPO7 SRSF3 ALDH16A1 TAFA5 PLOD1 GALNS B3GALT5 SV2C PLA2R1 SIRPA SERPINF2 CDSN FIBIN CPB2 CASP3 CRYBB3 HABP2 NLGN4X RARRES1 FAM234A EIF4G3 CNTN2 TBCB GOT1 TF ELFN2 BANF1 SFRP4 PCDH15 CALM1 PA2G4 LMF2 ACP3 CADM2 MIA3 EML2 PON3 NCAM2 GSR MAN2B1 RAD23B C1RL ALDH1A1 FZD6 APLP1 TXNL1 RPS16 CXCL12 MDH1 GNPTG AOC2 ST6GALNAC5 MGAT2 LRRC24 MYL3 BGN ALOX12B GFPT1 PTK7 MTPN TSN ADH7 ADIRF PCDH1 APOE PSMB1 ELANE ENPEP MBL2 CALCOCO2 HEXA CYCS EIF2S2 AHSP SERPINI1 GSTM3 TNC ATRN ASTN2 SEMA3E IVL SERPINB1 C7 ADH5 KRT14 ATP6V1B2 GRB2 FUT3 GRIA4 SERPINB3 CDH7 C1QB LGI1 PRKDC P4HB GDI1 EZR PRRT1 SOD2 RNASE2 RPL14 CPE KRT6C CD248 TGFBR2 TMSB10 TENM2 COLEC10 NEGR1 MYOC TTR KRT4 VCAM1 TPP1 SERPINA4 COL22A1 FCN3 YKT6 MAN2B2 ST3GAL1 A2M NMB EPB42 CLEC18A IGDCC4 RHOA BFSP2 ABCC2 MB SLC25A3 ITIH1 CST5 ABRACL B4GALT2 CRELD1 PGM1 HS6ST3 SEMA6D CRISPLD2 PSPH AGT ANPEP MSTN MYH1 PCDHGA8 C16orf89 PTGES3 CTSS HSP90B1 CAPNS1 PAM PSMC1 CRB2 CRYL1 TGFB3 APCS ROBO1 SELENOM CFHR4 MAN2A1 DPYSL3 CBLN2 KLK8 LYZ ESAM HPR SEMA4A OPCML VPS4B INHBB GPC6 IGFBP1 EEF1A1 FHIT CNTN4 CCL16 CEACAM5 SPOCK1 AK3 BCHE CTBS TMEM9B RLBP1 PLXNA3 ANG NGFR HBB ADGRL1 PGM2L1 PRG4 TMED9 ACTN4 CPXM2 CPN2 MAN1C1 THBS2 AKAP9 CFI TGM2 NQO1 CAND1 GMDS GMPR2 NTM PKM ALDH7A1 CTNNB1 GALNT10 UBE2N CZIB PPA1 ENTPD6 RELT TCP1 ACTN1 RXYLT1 HEBP2 MXRA5 DPT SLITRK5 VLDLR RPL23A BACE1 RPL8 FGG PCSK2 DCTN2 STOM CRYGC LRP11 EPHB6 KRT36 YWHAH CADM4 CELSR2 PRDX2 FGB CST4 F13B VWF PSMB4 ACVR1B HEPH COL1A1 GLUL SLC4A1 AKR1A1 NRSN2 SERPINA6 IDH3B FGF19 IGFBP2 LINGO3 NAPA SEMA3G CLSTN1 LYPD2 EMILIN1 COPE TUBB4B ADAM17 PROC LRIT1 BPIFB1 LGMN TMPO PLD3 TGFBR3 LYVE1 DSG2 SAA1 KARS1 NUDT5 PLG MXRA8 MAN1A2 S100A8 HSPA9 PTPRS LRRN1 SCGB1D1 SFN IGSF1 COPB2 CHST6 LAMP2 EIF5A TGOLN2 TOLLIP PSMD5 ATP1A1 ADGRA3 TSPO PTPRN2 AGPAT1 TTN CPA4 SLC3A2 GLRX3 CD320 OVCA2 HAGH RTBDN GPHB5 GOLIM4 MT1X GDF11 MEP1A CA3 PSMC2 CTSV POMGNT1 SPOCK3 SELL TCN2 CST3 ADGRG1 ME1 PCSK9 ACP2 SERPIND1 ERO1A ADD2 LRG1 TGFBI HSPD1 CNTFR PEBP1 OMD TFF1 DYNC1H1 NHLRC3 NRN1L FSTL1 OPRPN CTSF BSG ITGBL1 SCIN SPARC AP1B1 FLT1 ADGRB1 CNTN3 HNRNPH3 EPDR1 CRYAA CKAP4 ABI3BP CALML5 KRT12 DLD IMPA2 HS6ST1 ACTR1A DYNC1LI1 RBBP9 ZG16B GSTA1 TGM1 PAK6 KRT9 LAMTOR3 DPP3 OGN RS1 PLXNB1 UMOD BPNT2 WSCD2 AARS1 PON1 GC PROS1 LRFN1 IL34 TUBB PROCR GLB1L CFAP44 CSTB KRT75 CLEC3B PAMR1 COL4A2 CST6 LAMA5 PBXIP1 LSM3 PLD4 NUTF2 VMO1 C1QA DSC2 KRT85 ADAMTS1 PYGB CSF1 WBP2 CAPG TRIM72 PCSK7 GMFG CAPZB CGREF1 BHMT CLSTN3 A2ML1 NSG1 TWSG1 PADI1 SLC24A1 FIBCD1 TINAGL1 HGFAC PHPT1 RNASE4 UBE2K LCE6A TNN GPI FAM20B GLS PROZ CD44 SUSD5 GPC1 DDB1 FASN EHD3 TSTD1 FZD8 XYLT1 MFGE8 GIGYF2 FCGBP RAB2A CNP CALR DTD1 PKP3 SYPL1 FABP1 TAF6L PGLYRP2 SORT1 PLA1A ARPC4 CTSG CD109 PRDX3 PGK1 RCN1 ADAMTS4 LORICRIN GDI2 LRP2 CACHD1 SQSTM1 SARS1 PDIA3 IL1RN ALAD ATP6V1A HEXB HSPA13 FKBP1A CCT8 PLTP ST8SIA1 RAD23A LAMP1 TIE1 PLXNB2 MEGF11 AGRN TAC1 APOB ICOSLG RTN4RL1 CHSY3 GASK1B C1GALT1 ENPP4 CFL1 GDPD3 SMPDL3A SPRR2E CHRDL1 RAN RHCE ADAMDEC1 ADGRB2 PRDX4 NRXN2 NME1 PRKAR1A GALNT18 PGM2 SNX2 OLFML2A GSTO1 PAFAH1B2 NAGLU C4B_2 SPP1 MTAP CA1 FBP2 FBLN1 PCSK5 CAT EIF6 PIK3IP1 RAB27A KRTAP13-2 PDCD5 SELP CPPED1 DEFA1B FUCA2 CTSB PCYOX1 ROR1 ARL3 MSN INAFM2 NDUFB11 MPST KRTAP13-1 SIAE PTPRK GNS ABCA12 GALNT1 C8B SEZ6L PTPRD ANGPTL3 KRT77 CNN3 EPPK1 SHISA6 GMPR PSMB9 PCBD2 KRT79 EDN2 IL6ST GALNT17 RNH1 NDST2 GALNT11 PCP2 TLN1 PPME1 HSPA4 IGF1 MDGA1 SPON1 CDH10 RALB F2 FDPS MGP EEF1D TRIM29 ITM2A GNAI2 CXADR DLL1 PPP1R12B B4GAT1 FBLN5 IGFBP3 SBSPON EIF3D C1QTNF3 CNTNAP5 NTNG2 ENG AZGP1 SCUBE3 SBSN COL9A3 NCSTN CD46 LYPD3 LMAN2 SERPINB4 PIANP SERPINE2 POFUT4 ATP5PD LTA4H UBE2O CHGB BOC HTRA1 PFKM PLA2G2A MCAM VASN XG B2M ERAP2 IGFBPL1 GALNT4 GALE MUCL1 SECTM1 IPO5 CNTN5 FKRP PSMD6 HARS1 TAGLN2 B3GALNT1 QDPR NPR3 PTPRG ACTA2 SORCS2 NAPRT MFAP2 F7 GSPT2 TRH NPTXR COL6A3 TMEM25 GPX3 RPL5 OLFM3 TMEM212 HMOX1 NPEPL1 CHMP1B EDN3 FLNB CDH13 KRT86 ACTB IFI30 GNPDA2 NCAN TNNT3 FAM174A UBA1 POMK ITM2B MEGF8 C4BPA EIF4A3 CTSC ITIH5 QSOX1 PRR27 GPR37L1 PDXK LEP NELL2 COL4A1 ABHD14A FREM1 ACTR3 BLMH SPPL2A ARL6IP5 PODXL2 IDS AOC3 DPP6 MSRA MFRP ADAM15 RPL6 ARPC2 LGI3 PYCARD CRYAB IVD APOF CNDP1 PSCA CSF1R LASP1 AHSG APMAP NICOL1 RPIA PRADC1 LBP ACOX1 B3GNT9 FOLR1 LY6D RPL27
Column: ADVS-11-2303161-s001.xlsx-Protein_quant-Gene_name

Genes (2331): LRIT1 ENPP4 LSR IVL PGLS RPS11 SLC25A11 KRT34 HSP90B1 IGF1 SPTA1 CCT5 CA1 GAS6 FGG GP9 NLGN2 MXRA8 EIF4A2 SPRR1B CANX STIM2 PYGB SUMF2 OLFM3 FN1 TIMP3 SDF4 PTGDS GFRA2 NEU1 CASP14 ALDH3A1 LAMC2 BPIFA1 HRG DTD1 COTL1 RAN SYT1 PSMA5 CHPF C8B CEACAM5 HLA-DPA1 CST5 PTPRM MYH9 MUC16 FHL1 NDFIP1 CAMK2D VDAC1 CHST6 AGPAT1 TXNL1 DPYSL2 CACNA2D2 LAMP2 CTSB EIF5A GMFG YIPF3 NCAN ITM2C TFF3 ADAMTS7 CAB39 MYO6 WNT7A S100A8 H1-5 ISOC1 C1orf56 GPC5 FAM3B SELENBP1 HPR CHST15 MYRF SCG2 PRSS35 NEO1 MDGA2 ANXA5 SCPEP1 HS6ST3 ST6GALNAC2 KRT84 TP53I3 CARHSP1 RARRES2 CAP1 HBQ1 TIMP2 NXPH4 CGREF1 AP2M1 RAB1B BHMT CFHR1 DLD GXYLT1 VWA1 TCP1 LRRN1 SERPINA1 FBLN5 ILDR2 HLA-C JAM3 NBL1 ECM2 SLITRK3 RPL5 ORM1 PROB1 APOM CCDC80 KRT24 ANGPTL1 MYH14 CARTPT HEXB MEGF6 TMSB10 HADHB PYCARD TUFM CAT PSCA FCN3 SERPINB1 MBTPS1 SPRR3 CNTN3 IGFALS KLK13 CPD GALC CADM1 S100A13 AMPD3 RCN1 APLP2 ANTXR1 CAPN1 RANBP1 UFC1 ADAMTSL4 MXRA5 MRC1 RAB5B UBAC1 TUBA4A ITGBL1 ANXA1 CYP21A2 WFDC12 LOC102724971 NECTIN4 NYX NOMO3 PLTP KRT32 LOXL3 DNAJC8 GPNMB RPS19 CFB ARF4 FIBCD1 CSF1 IGLON5 SUSD6 HSPA13 ANXA6 LORICRIN PGA4 NAGPA AZU1 RBBP4 MYL11 PCSK9 FRRS1 COPB2 PGAM1 HP CTNNB1 DDR1 CLUL1 LYPD3 HPX BCAS1 PCSK7 B4GALT3 GCLC AKAP9 CHRD PVALB PPBP SFPQ MT-CO2 EGF CD44 EFNA1 SPRN LRRC24 NPC1 GPX3 PRELP S100A16 DCD ADSL GIGYF2 TPD52L2 CRB1 CD320 LUM PMEL CRYBA2 FAHD1 TUBB ABCD3 POMK COX5B A1BG HGF FLNB PPT2 OGDH TECTB DEFB1 GP1BA NDST2 AGO3 NMB SERPINA4 PEBP4 DCHS1 GSTO1 KRT83 NFASC TUBA1B CRYZ C16orf89 PDCD5 BMP7 BAG1 PGK1 RPS2 LCN1 KRT19 C5 C1QL1 CRYBA1 RAD23B PCDHAC2 VAT1 PTPRG ACP2 DNPEP PLXNA3 MMP16 CNTN6 DSTN PPM1L TXN ADAMTS2 SCN4B CCL14 AKR7A2 KRTAP11-1 CTSV B3GAT3 EFEMP2 B3GNT9 SPRR2A RPL29 PCYOX1 CHMP2A NIF3L1 SET IDS SPRR2D SRPX C1QA COL22A1 H3C12 TGM2 ACP7 TMEM167A ERAP2 COL6A2 ISLR DEFA4 LTBP2 PRTN3 LAMTOR1 CRYL1 SEMA3G B3GNT2 C3 PRG4 ANK1 PLS3 PLXNA2 SEMA3E GMPR SERPINE2 ECRG4 ALCAM DSP MT1X SERPIND1 KRT33B ADD1 LEFTY2 SUMF1 NCAM2 LAMA3 RPLP0 ROBO1 PCDHGC4 COPE UBE2O LCAT ITIH4 CLSTN1 SCRG1 ADAM15 PEA15 RNPEP GANAB TENM1 VTN CD5L PSMA6 MYOC TRIM29 CDH1 TXNDC16 RPS20 ABHD14B GAL3ST4 MAPDA DHCR7 CORO1A VCP MFRP SERPINE3 KRT16 DSC2 PTPRU LOC102724023 PDLIM5 KRT5 MAN2A1 POFUT4 MDK KRT6B TGM5 MEGF9 VPS35 CKMT1B FETUB CCL16 FAM3C RPL23A CRISPLD1 TPM4 DNASE1L1 FIBIN MB LCN15 KRT73 PKLR COL6A1 METAP1 EDN3 KRT17 OLFML1 TMED3 ABCA2 ATP5PO HNRNPL ERAP1 HPD PPP1CC OVCA2 CAPNS2 NACA SEL1L GPI RO60 CFH HEBP2 ZNF292 GFUS KRT82 STMN3 TFF1 SEMA4A HSPD1 PIANP SCUBE1 GSTM1 GALNT10 TIMP1 CDH20 CD63 F2 OLFM2 EPPK1 AP1B1 H4C16 CAPZA1 NAP1L1 IL18 MAP2K2 PPP1R7 VSIG8 LTBP1 FBLN1 PCDH8 RBP1 SGCE EEF1G KARS1 CTSC MYL6 PCBP1 NDUFV1 DDX39A RAB18 NSFL1C C8G B4GALT2 HNRNPK ANGPTL2 OMD EIF2S2 ALDOC YWHAG ATP1B1 KLK6 DDOST CILP2 PURA GSTM3 CTSL ATP1A1 ASS1 AK3 ADGRL3 LIPA ALOX12B NEGR1 GALNT1 CCT8 RPSA IGFBP1 CDH12 APOC3 B3GALT5 GGH SUMO3 PRRT1 SERPINF1 PLXNB2 WFDC2 COL9A1 GALNT17 MBL2 HTRA3 TPM3 PRB4 LRP1 CNTN2 LAP3 BCAT1 ITLN1 FCGBP RPS21 SARS1 SLIT3 CTNNA2 RDH12 GDF11 TKT TSHZ1 PSMD6 LCTL CRYBB1 CSF1R XRCC6 CLU POSTN PGM2 RNASE6 CLIP1 LMAN1 EXT1 PDIA4 XPNPEP1 SIRPA IDH1 APOD LAMA2 UBE2D3 EHD1 SKP1 RPL4 CFHR5 CDH11 ENO2 DSC1 RPL12 DDAH1 ERP44 CLIC3 PCBD1 DDX19A SCUBE3 CPNE3 KRT12 NME3 TINAGL1 S100B RTN4RL1 FKRP SERBP1 PIP B3GAT1 PCSK2 ADGRB1 TOLLIP KRTAP10-1 RTN4RL2 RGN GALNT12 ARPC2 ACP5 P3H1 PSAPL1 RNASE3 NSG1 FSTL4 NAP1L4 SERPINA7 BPIFB1 BPNT2 CYB5R2 SNRPD1 MSRA RHCE EPB41L4A CRYGD IGFBP6 PIN1 MAN2A2 CPA6 CCT4 PCMT1 NPTN ETFB IDH3B CDH10 DYNC1H1 TWSG1 LYVE1 UBB PPIC ATP12A SOSTDC1 ALDH9A1 DAG1 RPL3 EFEMP1 UBE2V1 ASAH1 FREM1 MEGF8 CALCOCO2 SDR9C7 NELL1 NAGK HMGB1 CCS ALDOA CRYBB2 VIM TAGLN2 KRT2 TNFRSF1A PCDHGA11 SAG ENSA CBLN2 AHSA1 KRT86 PNPLA8 RTN4R OPTC MLANA FBN2 PAM OMG GAL3ST3 ADGRV1 PVR SPPL2A RASAL1 LCP1 PSMD14 KRT23 MET TGM1 KERA NUCKS1 KREMEN1 HBG2 ARSG HSPG2 ITPA CFD AKR1B10 PLCB4 CHST14 GPC6 RPL11 MUC5B PLXNB3 SFRP1 GLCE EFNB2 NPC2 C1QTNF3 PLXNB1 KRT75 ENTPD6 MEP1A CHL1 ATP5F1A ADAMTS4 VSTM2B MAN1A2 LFNG LGALS3BP FLG2 BTD ENDOD1 LGI3 ACTB PSMB5 RLBP1 F10 CA11 RPL13A TTN EMC10 BAMBI RAP2B NHLRC3 TM2D3 TNFSF13 DLK2 PHGDH CRYAB LSS F11 LINGO1 FAP THBS1 CACHD1 FGF9 CNP SERPINF2 HSPA4 KRT78 KITLG SEMA4C QPCT CRB2 CPNE1 LECT2 IGFBP4 CD163 CD101 GLOD4 MGAT2 ATP6V1H COL5A2 IFI30 PRNP SUSD5 DLAT GSDMA EIF4A3 DDB1 PDGFRB SPTBN2 IGF2R SERPINA6 AGL TGFBI BID ICOSLG GNGT1 RELT TAC3 CHRDL1 POMGNT1 LRRC47 MUC1 HGFAC GAS1 GPLD1 C1RL MFGE8 SEMA5A YWHAE PSME2 VASN ADD2 SPOCK2 SLPI LACRT FCGRT FKBP3 LUZP1 SEZ6 C1QL2 SLC2A3 ALDH16A1 NOTCH2 MEGF10 BLVRA CLTB CACYBP IMPA2 PSMC2 FUT3 MASP2 FAM20C ARFIP1 CPE COLGALT1 VEGFA PHB2 C1S IGF1R SIGMAR1 CTSF TYR PTGR1 DIPK1C GMPR2 ARPC5L RPL14 LAMTOR3 ST8SIA5 SERPINA9 YWHAQ CA10 F5 SPOCK3 CRYBB3 RNASE2 ITIH5 MIA3 EEF1D SERPINA12 B2M NRP1 IL17D LMNA TNNC2 MPST PSMB9 ME1 CMPK1 RPLP2 EMILIN1 PLXDC2 CRHR1 VLDLR CYB5A GDI1 PPT1 HSPA4L DSG1 ATP6V1C2 IST1 CHIT1 CCT3 TREM2 THBS4 PSMA7 CALB1 RAB11A H2AC8 AHSG CHMP1B AGT GLS AGR2 TPST1 NARS1 SCG3 ZNF185 FGA ISYNA1 APOA4 PCDH18 AHSP ATF6B PPP2CB MGAT5 SEMA4B PODN S100P EIF3B KLKB1 GALNS PROS1 KRT8 ADAMDEC1 BMP3 RBP3 TMED9 GRIA4 SH3BGRL FAM3A MATN3 DDT RBKS C1GALT1 NTRK2 MDGA1 PTPRK PPA2 VPS26A ACTN4 CLSTN3 SLC38A10 DLL1 IL34 LRFN1 HSD17B4 THBS2 IQGAP1 NENF ACYP2 PLA2R1 MMRN2 ST3GAL6 COL4A2 SERPINB8 TFRC HEPHL1 ALDH2 GASK1B NUDT5 KRT9 RBBP9 TMEM132C PTPRD GYG1 SFN CFHR4 MSLN PAFAH1B1 CYTL1 S100A10 FKBP9 PSMC4 CNTNAP5 NDUFB9 STIP1 METAP2 FAH PF4 CTSG GNB1 CTSZ GRN HMOX1 FXYD6 SCGB2A1 PLA2G15 CAPZA2 FGFR1 HBE1 DCC PCDH9 DLST FOLR2 SBSPON LGALS7B PTPRN2 LGALS3 MAPRE1 PRKAR2A SMOC1 ZG16B SH3BGRL3 DBI AKR1B1 ADM NPTX2 SERPINC1 FGFBP2 PCDH7 DSC3 PBXIP1 CPAMD8 CSRP2 ASPH GC CFHR2 ACLY YKT6 MFAP2 ITGA2B SELENOM MSTN IGDCC4 ACP3 OGN VIP DBH STC2 MMP14 CDHR1 GNPTG HNRNPH3 HBA2 CHST11 MANBA DPP7 PCOLCE VCL AMBP C8A PCDHGB7 HEXA REG1A NIT2 PSMF1 CD74 JUP RPL38 NUBP1 SCGB1D1 MAMDC2 NAGA OXSR1 GAA PSMC5 FABP3 TPI1 FABP1 ACTR3 GALNT7 OTUB1 PDIA3 TGM3 POLL MLEC A2M FASN PABPC1 BCAN MGAT1 LDHA PSMD5 CP INAFM2 PSMD11 CHAD ALAD KCTD12 NDRG2 TSG101 CST6 PSMA3 TMOD1 GAPDH SSB CNTN1 ARSA ACTR1A LRTM2 SRM MIA NEU2 ADGRA2 CDC42 PTPA SLC25A3 RPS14 CHST1 PKDCC CD46 PCSK5 PXYLP1 RALB UBE2K CLEC18A FLT1 MYDGF EPHB2 GLRX3 LGALSL CHSY3 SRGN RECK S100A2 GPHB5 PROC PPL CHMP4A BKGD PGLYRP2 CARD18 WARS1 CRHBP SPP1 USP15 CTSH INHBB ATP2A1 EYS SEMA3F ITM2A CAPZB KRT6A PON1 AZGP1 MYL1 KDR VDAC2 B4GALT4 COL16A1 MPO C1GALT1C1 DNAJC10 MYH8 CFHR3 LTA4H CASQ2 CDA IGLL5 XYLT2 SAA1 ST8SIA1 SUOX GOT2 NPVF CSF2RA UNC5C FDPS GALNT16 VIT IDH2 NUP214 FUS ARSB AXL EFCAB14 NCSTN RAB13 CXADR HNRNPH1 CCN3 NXPH1 COL5A1 MMP2 COL11A2 BCAP31 GMDS S100A6 LRIG2 CSPG5 TSTD1 KRTAP13-1 ORM2 AHNAK2 NRXN2 XPO1 RPS9 SQSTM1 MAN2B2 KRT79 CCT7 MYH10 COL6A3 NPTX1 MAN1C1 PTX3 C4B_2 ITGB1 LTBP4 AK1 RPS6 TMED4 TREX2 CYRIB SNRPB SACK1H EPHA4 GPHA2 RARRES1 KPNB1 OTUB2 DNAJC3 STC1 HNRNPC RAB27A PLD4 ABI3BP FEN1 CASP3 NECTIN1 KLK5 TPSB2 ROBO2 CNTN4 SMS GDF10 ADH5 MMP17 F11R NICOL1 MACROH2A1 NHERF1 UGP2 PLBD1 HSPA8 F12 SPTB MFAP4 GDPD3 GTF3C3 RS1 ILF3 GUCY2D KRTAP1-4 PAPPA TMEM132A MPP1 COL9A3 AHNAK FABP5 PSAT1 FBN1 NSF PDXK TNFRSF12A XXYLT1 PTPRZ1 PI16 PTPRF OPRPN CPB2 CCL18 HBZ UBA1 EEF2 SERPINA10 AOC3 NLGN4X AP2B1 CSPG4 YARS1 SSC5D CHST12 FSTL3 COL2A1 ZG16 PGM3 AK4 ULBP2 SEZ6L2 ST6GAL2 SELENOF UQCC4 NUMA1 MMP28 SRI B4GALT1 MINPP1 HNRNPA1 TPP1 APEH THSD4 PPP3CB DNER QSOX2 CD109 LRTM1 FSCN1 SELP PAK6 RPL27 AKR1C1 CNTFR SERPINE1 ENDOU GALNT2 EEF1A1 MYH11 ANGPTL3 LRP8 HBB GOT1 RPL15 BGLAP SERPINI1 GSPT2 AOC2 C5orf15 SORT1 NRN1L PROCR LOX CRYGS CPXM1 GSTA1 SELL EIF6 ADAMTSL2 FBLN7 NTNG2 CADM2 SLC24A4 PLA2G4D KDM4B HNRNPR VPS4B FGF19 C4BPA CRIM1 RPN1 OSCAR SIL1 RBM26 CHADL HSPA5 PLA2G3 POFUT2 RPS29 PGM1 CNTN5 LEP CPZ SPCS3 AMY1B PFN1 IMPG2 VGF FH TTR ADAMTS15 PRKAB1 PENK ATP5PD MYH1 SERPINB6 LYNX1 PTGES3 HAL EPB41 HPRT1 COL1A2 CXCL14 IL36G LINGO3 GALNT13 CADM3 MUCL1 DCBLD2 RXYLT1 PDGFC NPEPPS WBP2 SORCS3 CRISPLD2 CA4 SPINT1 LYPLA2 TFPI2 SPRR2E TMSB4X IMPA1 FLRT3 B4GALNT1 CST4 TXNDC17 LAMP1 AHCY PPP1R12B UGGT1 CHI3L1 ST3GAL1 SCIN USP7 FARSB PRDX6 APLP1 OLFM1 PRR4 SPARCL1 YWHAB MOXD1 AMY2B DYNLL1 TIE1 USP5 LSAMP PRADC1 PCP4 BMP4 COL12A1 MGAT3 TAC1 FGFR4 IL6ST ARSK LMF2 EIF3D IGFBP3 TALDO1 PCDH1 YOD1 NPEPL1 SCG5 CDH13 SNCA TGFBR2 MEGF11 SPTAN1 TBCB IDE PCP2 NT5C3A IDUA RPS10 LBP LGMN ITM2B COLEC12 SERPINB9 RBP4 C4A IL1RN APOF GPC1 KRT1 NDST1 COPS6 XYLT1 CDH2 LRG1 TXN2 ARG1 PFKP CELSR2 DCTN2 NRCAM ITIH1 STOM KRTAP13-4 SECTM1 PARK7 APOC1 CD93 CFAP44 HSPB1 COCH COMT TMEM25 FZD6 PLOD1 STX7 CNTNAP3 TRIM72 APOBEC3A BFSP2 HK1 LDHB BMP1 ARHGDIB COMP SMPD3 PAFAH1B2 GPR37 IDH3A ABCC2 SRCAP ANGPTL7 FOLR1 NAXE MTPN ENPP2 RPS25 HSP90AA1 LRP1B METRNL SEMA6B CAST VAPB SOD1 NDNF SPINK4 COL14A1 NDUFV2 F7 RPL26 FZD7 FHL2 CHGB WSCD2 MAT2B HBD DIPK2B C1QC ARPC3 SIAE SORL1 PNP TRIM45 HSPA2 FAM20A ENG PSMD9 NSD2 CXCL12 YWHAZ ACHE CNTNAP4 BNC2 PRR27 LPL SEMA7A TNFRSF21 CD59 CNDP1 ARPC1B NXPE3 CA2 PLOD2 GRP C1R ACTR2 PIGR SULF2 NAPRT EGFL6 NID2 LOXL1 PLAAT3 XG EGFLAM NQO2 TMED10 GKN1 FBXO7 PDLIM1 BOC RPL7 KRT4 AARS1 CLSTN2 GOLM1 SPRR2G PLA2G1B CD47 APOC2 PMVK GRB2 RPL13 DSG2 YWHAH SGSH GOLM2 CDSN GLG1 TBCA WIF1 PXDN FUCA1 ERBB4 NRAS SLC3A2 SERPINB5 NDRG1 ELFN2 DDX1 PSME1 P4HB RPL6 GOLIM4 PSMB1 DDAH2 SPINK5 CES1 PSMB6 GALNT18 LYZ PRG2 ADGRA3 NAGLU SEMA3C SV2C UCHL1 PITHD1 TSKU PRDX5 ANG CRTAC1 CTNNA1 PGAM2 BTN2A1 OLFML2A KIT CALML3 PRKAR1A RNASET2 C4BPB SERPINA5 SERPINB4 DPT KLK8 EML2 CTPS1 FMOD ADH1B ABRACL ASPRV1 LAMB1 LGI2 FSTL1 COLEC10 EEF1B2 HNRNPA2B1 SLC25A5 KPNA5 CNN3 PADI1 PRCP IGF2 COL1A1 PCBD2 CTTN CD200 LHPP MSN VWF SPARC CFL1 CPM SMPDL3A CTSK ADAMTS1 PCSK1 SCGB1D2 ECM1 PROZ KRT15 ELANE SLITRK2 GET3 WFIKKN2 THBS3 ATP1A3 H6PD NCR3LG1 COPS5 SEMA6A PRSS3 TCN2 KRT80 ST13 MGP CPN1 SELENOP B4GALNT4 CREG1 WNT2B ADGRL2 GSS ALB PRKDC PDGFD DIPK2A MUC5AC CD248 COPS4 SCP2 SFRP2 EVPL TF HSPA1A VSIG4 ACAN MAN1A1 BCAM SERPING1 PSMB3 PABPC1L2B PRDX1 GPX1 CIRBP TLL1 NAMPT TXNRD1 SAA4 FBP2 ARHGDIA ARPC4 ADH7 PCDHGA8 ANOS1 PGD MERTK ITIH3 KRT85 DAD1 KRT36 LASP1 RNF11 SERPINB13 NHERF4 AKR1A1 RPS13 CLTC GCLM RPS4X CNPY2 ESAM ARL3 CSTB SRSF3 ZC3HAV1 ST6GAL1 FBLN2 TNN NID1 PSPH FUCA2 OPCML CADM4 KLK10 TMEM59L ANKRD22 THSD7A CTSA CRELD1 CALM1 GNPDA1 GRHPR PCDHB16 MYOZ1 CAPG PLXDC1 PEPD EFNA5 MMP9 C1QTNF4 PFKM PPIA DPP6 H1-0 LY6G6C CZIB GLO1 VCAN GALT MATN2 KRT35 UMOD FAT4 NDUFA5 MESD ATRNL1 QDPR RNASE1 SPON2 SEMA6D NOTCH3 CTSO NUCB1 BSG FLOT1 TST PLG LRRC4B KRT31 GALNT15 HINT1 TNC PDCD6IP TLN1 LSP1 VMO1 PKP3 INHBA RAP1B UCHL3 HS6ST1 CCT6A PDGFRL HLA-B FAM194C COL15A1 ACOX1 PGM2L1 SCRN2 PAMR1 MRC2 ENPEP SEMA3B CPN2 CS HSP90AB1 HDHD2 SLC24A1 ARL6IP5 APCS ATP5F1D QPCTL OLFML3 NTNG1 LYPD2 FGB SCNN1D ADA2 ACVR1B ACADVL VWC2L CAPNS1 ENOPH1 NXPH2 CDON CETP RPL17 GNAI2 ACTL9 NRN1 EPHB6 RAP2A SLC39A12 TAF6L RPS3 CNPY3 RAB2A EZR ATRN NQO1 CD99L2 PLBD2 TSN CPB1 APOB KPNA3 DNPH1 TRH CACNA2D1 PRSS8 ACP6 KRTAP2-3 APOH MYL3 LGI1 CALML5 TMED7 ADAMTS3 COX4I1 CHST10 CRYAA STX12 AEBP1 RPL10 NELL2 IGFBP2 PAPPA2 NDUFB11 MELTF GSTM2 SPINK1 SERPINB7 DSCAML1 LTF TSPO TGOLN2 SLC24A2 OAF DPYSL3 PCSK1N LRFN2 PIK3IP1 SNED1 PHPT1 LRP11 GPD1L CTBS WDR1 SORCS2 ZNF534 SNRPD3 RPIA DMBT1 SERPINB2 DNASE2 ATP1B2 TMEM130 PTPRN CALR A2ML1 B4GAT1 NCAM1 TRIM16 VEGFC PLA2G2A RHOA RNASE4 TNXB ADGRB2 RPL36 RNASE7 APOE WFDC1 SERPINA3 ITIH2 VSTM2A LNPEP BPGM ASAH2 GLUL GSR SHBG CSRP1 COL18A1 SFRP4 TMEM9B ARF3 ADAMTS5 ADGRL1 PSMB4 TUBB4B RAD23A ITFG1 PCDHGA12 SNX2 SLIT2 PTN DDX3X ATP6AP2 TYMP MTHFD1 CKB COL3A1 SEZ6L SHISA5 RDX MCAM HYOU1 C1QTNF5 MANEA PSMA1 ACP1 LCE6A KRT40 H1-4 CILP PLA1A CANT1 H2BC12 HMCN1 TENM4 NRXN3 APRT RACK1 PAPLN PA2G4 KRTAP13-2 FUT8 CLN5 ATP5F1B ACTN3 FLG GM2A PCDH15 APP ACAT2 PEBP1 PREP B3GALNT1 SMPD1 BASP1 VCAM1 KLK11 ROR1 ALOXE3 TMEM212 PRDX4 DNAJB9 CNTNAP2 MAT2A TPPP3 FRZB LRRC17 PAFAH1B3 ADGRG1 ADAM10 LAMB2 ADARB1 CRYGA LMAN2 RPS16 DCXR SDK1 ST6GALNAC5 GGCT CTSS PCDH19 LRIG1 PSAP LAMC3 PCDH17 HEG1 TGFB3 KRT10 AMIGO2 GPR37L1 C6 S100A4 CDH4 NCCRP1 NPTXR GBA1 GSN HDGF RAB35 IMPG1 NRSN2 NCKIPSD PSMA4 LDLR LANCL1 CFI BST1 MAP1LC3B2 IPO7 MAN2B1 FHIT COL23A1 CPQ GNS ASTN2 CCN2 SERPINB12 TNR LAMC1 DYNC1LI1 AXDND1 PCDHGA10 ELN RPS15A GYPA FAM20B ACAA2 AHCYL1 GDA IGFBP5 SOD2 CBLN4 SCUBE2 SORCS1 ST8SIA3 APOL1 INSR F9 TPM2 NUCB2 FSTL5 CRABP2 GP2 ARPC1A PIR COL7A1 PSMC1 GLT8D1 S100A7A PLEC SLC4A1 TGFBR3 OLA1 CST2 KNG1 MAN1B1 CSTA ART3 CRYGB TPT1 HAGH IGSF1 UQCR10 HMBS RTN4 DCT CLEC11A KRT14 FAM174A RNH1 LIPC EHD3 ATP6V1D SERPINB3 PPME1 PCDHGC3 ENPP5 CUTA NIBAN2 PLOD3 CRYBA4 GDF15 CD14 TYRP1 CBR1 SDCBP2 NRXN1 NGFR CRABP1 PKP1 GALNT4 GUSB L1CAM ACTN1 CORO1C TNFSF12 JCHAIN CDH5 EPHX2 PSMB2 GALM ST3GAL4 GDI2 C9 CLEC3B ATP6V1B2 PLIN3 HTRA1 LY6D CFP SUCO TOR1B LTBP3 RAC1 RTBDN RPL27A CXCL10 FZD8 ADAM17 CPVL TNFRSF11B NUTF2 POFUT1 SBSN RPL23 ANPEP SLC39A10 HRNR FREM2 PPA1 ERO1A ANXA2 ACTA2 LAMA5 SFRP5 LRP2 NPR3 SYPL1 KRTAP4-12 TAFA5 CRYGC AGA LCN2 ACE CNDP2 POR SULT2B1 TXNDC5 NDUFA8 PRDX3 EFHD2 ADIRF ALDH7A1 GNPDA2 GLA PNPLA7 KRT6C BANF1 PRPS1 FURIN KIAA0319L NPM1 CTSD NLGN1 DARS1 HEPH PPP2R5D KRT3 BCHE EGFR GLB1L BFSP1 HBG1 TNNT3 IARS1 APOA1 TAFA4 DEFA1B DPP3 MTAP MUC17 ATP6V1A GALNT11 UXS1 PPIB C6orf58 PDIA6 CAND1 EIF4A1 LXN SPON1 QSOX1 RP2 APMAP C1QB FLNA IL1RAP SMCO3 LAMA4 CHID1 PKM PON3 SEMA3A CPPED1 GSTP1 KPLCE SPTBN1 HSPA9 EPB41L1 GLB1 TENM2 ESM1 BACE1 TPBGL PFKL RPL35A ENPP1 LGALS1 PRSS56 GPC4 RPL35 B3GALT1 SLITRK5 RPL7A MDH2 CD55 CHST7 RPS18 CYCS S100A9 MYL12B EPDR1 PLA2G4E ANXA4 FAM234A IVD RAB14 GLUD1 KAZALD1 CKM CDH7 KLK7 MST1 KPRP DMTN GJA8 CLIC1 GFPT1 DKK3 CNMD NETO1 PSMD4 COL11A1 IGSF8 LRRC57 BGN EDN2 CPXM2 HNRNPA3 OC90 PPM1B ANXA7 DLG1 FKBP1A MAP4 CST3 USP14 ATP6AP1 MDH1 KRT13 EMILIN3 TMEM109 S100A14 NTM EXTL2 EPB42 AFM S100A11 IGFBPL1 CHGA POF1B APOA2 PRDX2 CEMIP PYGL BMP2 PI3 SHISA6 TGFB2 MANEAL PRSS27 RPS23 HEBP1 ICAM1 PGRMC1 NAPA CA3 OSMR COXFA4 EIF4G3 PTPRS HHIPL1 PRKCSH ENO1 CPA4 NME1 ABCA12 PAICS CA14 IGFBP7 RPL22 GALE SORD COX16 XPO7 SPOCK1 G6PD SLIT1 CKAP4 SLC2A1 COL9A2 PODXL2 IPO5 KRT77 C7 ABHD14A TMPO BLMH CRP PHB1 ADAMTSL5 PPP2R1A CRISP3 RFNG UBE2N EGFL7 FN3K EPHA10 ESD RELN TRIL HLA-DRB3 PXDNL SPRR4 DCN MIF RGMB SOD3 F13B HP1BP3 GASK1A MANSC1 B4GALT5 C2 FZD1 RPL8 CRELD2 PLD3 CAB39L SEMA3D KIAA1958 EIF3H LRRC15 CDH8 COL4A1 LSM3 S100A7 RAB7A FTH1 HARS1 PTK7 JAM2 CDH6 METRN BLVRB PTPRJ ALDH1A1 BCL2L13 AGRN RCN2 HABP2 RNF123 HNRNPU ADAMTS17
Column: ADVS-11-2303161-s001.xlsx-Peptide_quant-Gene_name

Paper: PMC10853735
